Paper: PMC9482419
Gene lists read by software from the paper's tables and supplementary files (Rummagene). Names were converted to human gene symbols, whatever the organism studied; row order is not kept.

Column: biol-2022-0467.nxml--Gene
Caption: 5a and b. In total, 11 optimal prognostic genes were identified for subsequent analysis (**Table 4**)  Univariate Cox regression and LASSO analysis of 11 genesHR (95% CI)CTLA4TNFRSF4KLHL6HAO2OSR2ZFP42RTN4RFCGBPIGF2BP2KCNA2FST
Genes (11): FST, CTLA4, TNFRSF4, HAO2, ZFP42, KCNA2, KLHL6, RTN4R, IGF2BP2, OSR2, FCGBP
